Gene lists read by software from the paper's tables and supplementary files (Rummagene). Names were converted to human gene symbols, whatever the organism studied; row order is not kept.

Genes (1223): ABCA12, ABCA13, ABCB1, ABCC4, ABCC9, ABCD2, ABI3BP, ABLIM3, ACER1, ACMSD, ACRV1, ACSL1, ACSM1, ACSS3, ACTG2, ACVR1C, ADAD1, ADAM10, ADAM19, ADAM22, ADAM7, ADAM9, ADAMTS12, ADAMTS16, ADAMTS17, ADAMTS19, ADAMTS2, ADARB2, ADCY8, ADGB, ADGRG2, ADGRL3, ADGRL4, ADGRV1, ADHFE1, ADRA1B, AFF3, AGBL4, AGO3, AGPAT4, AGPS, AGXT2, AHCYL2, AIG1, AK4, AK7, AK9, AKAP6, AKAP9, AKR1D1, ALCAM, ALG14, ALK, AMPD3, AMPH, AMTN, ANGPT1, ANKFN1, ANKRD11, ANKRD17, ANKRD30B, ANKRD33B, ANKRD36, ANKRD44, ANKRD66, ANKS1A, ANO3, ANP32A, AOC1, AOPEP, AP3B2, APBB3, APC2, APLF, APOBEC3B, APOBEC3F, APOBEC3G, APP, ARAP2, ARB2A, AREL1, ARHGAP15, ARHGAP20, ARHGAP33, ARHGAP42, ARHGEF4, ARPP19, ARRDC3, ARSB, ARSI, ART3, ASB5, ASB8, ASIC2, ASPH, ASS1, ASTN1, ATAD2, ATAD2B, ATCAY, ATG10, ATG2B, ATM, ATP2B3, ATP6V1B1, ATP6V1E1, ATP8A2, ATRNL1, ATXN3, AUTS2, AXIN1, B3GAT2, B3GLCT, B3GNT2, BANK1, BANP, BARD1, BAZ2B, BCAR3, BCL9L, BCO1, BEND2, BFSP1, BMAL1, BMERB1, BMPR1A, BMPR2, BRD8, BRINP1, BRINP3, BUB3, C10orf90, C11orf65, C12orf42, C18orf63, C1orf105, C1orf52, C9orf85, CA10, CACNA1C, CACNA1F, CACNA1H, CACNA2D1, CACNB2, CADM2, CALCR, CALN1, CAMK1D, CAND2, CAP2, CARM1, CASR, CBFA2T3, CBLB, CC2D2B, CCDC102B, CCDC141, CCDC144A, CCDC148, CCDC171, CCDC192, CCDC3, CCDC33, CCDC57, CCDC85A, CCER1, CCNT2, CCSER1, CD38, CDH12, CDH13, CDH18, CDH23, CDH4, CDK5RAP1, CDKL2, CDKL5, CDYL, CELSR1, CENPA, CENPK, CEP164, CEP170B, CFAP20DC, CFAP299, CFAP44, CFAP54, CFAP57, CFAP92, CFLAR, CGNL1, CHD6, CHIC2, CHMP3, CHP1, CHRM3, CHRNA4, CHRNA7, CIMIP7, CLCN5, CLDN4, CLEC9A, CLMN, CLMP, CLSTN2, CMAS, CMKLR2, CNBD1, CNDP1, CNGB3, CNOT6L, CNTN1, CNTN3, CNTN4, CNTN5, CNTNAP2, CNTNAP3, CNTNAP4, CNTNAP5, COL11A1, COL14A1, COL15A1, COL20A1, COL22A1, COL25A1, COL4A2, COL9A1, COPS2, COX7B2, COXFA4L3, CPEB3, CPN2, CPNE2, CPNE8, CPOX, CPQ, CRACDL, CREG1, CREG2, CRIM1, CRIP2, CRIPTO, CRPPA, CSAD, CSGALNACT1, CSMD1, CSMD3, CSTF3, CTIF, CTNNA2, CTNNA3, CTNND2, CTPS2, CTSS, CUX1, CWC27, CWH43, CYP11B1, CYP2C19, CYSTM1, CYTH1, DAB1, DAB2IP, DACH2, DAP, DAW1, DCAF4, DCBLD2, DCC, DCDC1, DCLK2, DDHD1, DDX10, DDX60L, DEFB121, DENND1A, DENND4C, DEUP1, DGCR2, DGKB, DHFR, DHFR2, DHRS3, DIAPH1, DIAPH2, DIP2C, DKK2, DLEU7, DLG2, DLGAP4, DMAC2, DMD, DMRT1, DNAH3, DNAH9, DNAI7, DNAJC10, DNASE1L1, DNER, DNM3, DNPEP, DOCK10, DOCK11, DOCK3, DOCK9, DOK6, DPCD, DPF3, DPP10, DPP6, DPPA2, DPY19L2, DPY30, DPYD, DRG1, DSCAM, DSPP, DUSP18, EBF3, EBNA1BP2, EEF1AKMT1, EEFSEC, EFCAB3, EFCAB6, EFHC1, EFS, EGLN1, EGLN3, EHBP1, EIF2B5, EIF2S3, EIF4A2, EIF4G3, ELAPOR2, ELF1, ELF3, ELK3, ELL, ELMO1, EMC8, EMCN, EML2, ENO3, ENSA, ENTREP2, EPB41, EPG5, EPHA5, EPHA6, EPN2, EPS8, ERBIN, ERC1, ERC2, ESPN, ESPNL, ESR1, ESR2, ESRRG, ETNK2, ETV6, EXOC6B, EYA4, EYS, F13A1, F8, FA2H, FAM107B, FAM114A2, FAM135B, FAM13B, FAM151B, FANCM, FARP2, FAT3, FBN2, FBN3, FBXL17, FCGR2B, FCGR3A, FCHO2, FCRL3, FGB, FGF12, FGF5, FGF7, FGGY, FHIT, FIP1L1, FKBP3, FLRT2, FLT3, FMNL1, FNDC3B, FOXK1, FOXN3, FOXO1, FOXP1, FRMD4B, FRY, FSIP2, FSTL4, FSTL5, FUT8, FXR2, FYTTD1, FZR1, GABBR2, GABRA3, GABRA5, GABRA6, GABRB2, GABRB3, GABRG3, GADL1, GAL3ST2, GALK2, GAREM1, GBP7, GDPD1, GFOD1, GFRA1, GIMAP8, GIN1, GIPC2, GJC3, GLE1, GLMN, GLT1D1, GMDS, GML, GMPR, GNG7, GNGT1, GOPC, GPALPP1, GPAM, GPC5, GPC6, GPHN, GPKOW, GPM6B, GPR156, GPR161, GPR4, GPR78, GPT2, GRAMD1B, GRAP2, GRIA3, GRIA4, GRID1, GRID2, GRIK1, GRIK2, GRM1, GRM7, GRM8, GRTP1, GSE1, GSG1L, GSR, GSTCD, GUCY1A2, GXYLT1, HBG2, HDAC4, HECW2, HEPHL1, HERC1, HERC3, HIPK3, HIVEP2, HIVEP3, HLCS, HMCN1, HOOK3, HP1BP3, HS3ST4, HS6ST3, HSD11B1, HSD17B3, HTR2C, HTR4, HYDIN, ICA1L, IGSF8, IKZF2, IL18R1, IL1RAPL1, IL1RAPL2, IL33R, IMMP2L, INPP4B, INSC, INTS12, IPO11, IPO5, IQCK, IQCM, IRAK2, IRGM, ITGA11, ITGA7, ITGA8, ITGA9, ITGB5, ITPR1, JAK2, JARID2, JUP, KANK1, KANSL1, KANSL1L, KANTR, KCMF1, KCNH1, KCNH7, KCNH8, KCNIP4, KCNQ5, KCTD8, KDM2B, KDM3B, KDM4C, KHDRBS2, KIAA0513, KIF16B, KIF26B, KIF2A, KIF5C, KIFAP3, KIRREL3, KLHL14, KLHL2, KLHL32, KLHL38, KRT12, KRT14, KRT25, KYNU, LAMA2, LAMA3, LAMA5, LAMC3, LARGE1, LCORL, LCP2, LEKR1, LEMD2, LEMD3, LEO1, LGR6, LINGO2, LIPA, LIPI, LMAN1L, LMBRD1, LMTK3, LOC107986837, LOXHD1, LPAR1, LPAR4, LPXN, LRAT, LRFN5, LRMDA, LRP1B, LRRC28, LRRC4C, LRRC7, LRRC72, LRRN2, LRRTM3, LRRTM4, LSAMP, LUZP2, LYG1, LYPD6, MACROD2, MAGEC3, MAGI1, MAGI2, MAL2, MAP1B, MAP3K13, MAP3K14, MAP3K21, MAP4K1, MAP4K3, MAP4K4, MAP7D2, MAPK10, MAPK6, MAPKAPK5, MARCHF10, MBD5, MBNL1, MBNL2, MBP, MCF2L2, MCMBP, MCTP1, MDFIC, MDGA2, ME3, MED12L, MED16, MED27, MED31, MEF2A, MEGF11, MEIG1, MEIOB, MEIS2, MEMO1, MEOX2, MEP1B, MET, METTL16, METTL25, MFHAS1, MFN1, MFSD6, MGAM2, MGAT4C, MGLL, MGST1, MICOS10, MICU2, MKI67, MLIP, MLLT10, MLLT3, MMP26, MPPED2, MROH1, MROH7, MRPS22, MSLN, MSR1, MSRB3, MTA3, MTAP, MTHFD2L, MTHFR, MTMR3, MTPAP, MTRR, MUC16, MUC19, MX2, MYCBP2, MYD88, MYH11, MYH15, MYO18B, MYO1B, MYO6, MYOF, MYT1L, NAALADL2, NAGPA, NALF1, NAV1, NAXD, NAXE, NBAS, NBEA, NCAM2, NCMAP, NCOA3, NDUFAF6, NEDD9, NEGR1, NEK10, NEK11, NELL1, NEU2, NFE2L2, NGFR, NKAIN2, NKAIN4, NLRP11, NLRP13, NLRP4, NLRP8, NLRP9, NNMT, NOB1, NOC4L, NOL10, NOL4, NOS1AP, NOX4, NPAS2, NPAS3, NPC1, NPFFR2, NR1I2, NREP, NRG1, NRP2, NRXN1, NRXN3, NSMCE2, NSUN6, NTM, NTRK2, NUB1, NUBPL, NUMB, NUP205, NUP98, NXF1, NXPH2, NYAP2, ODF2L, OPA3, OR2L13, OR4C3, OR4N2, OR9Q1, OSBPL8, OTOG, P4HA3, PAAF1, PAH, PAK5, PALLD, PAM, PAPPA, PAPSS2, PARD3, PARD6G, PARG, PARP1, PARVA, PATJ, PAX2, PAX9, PAXIP1, PCBD2, PCBP3, PCDH11X, PCDH11Y, PCDH15, PCDH9, PCDHB5, PCDHGA1, PCDHGA2, PCNX2, PCOLCE2, PCSK2, PCSK5, PDCL, PDE1A, PDE4B, PDE7B, PDGFD, PDK3, PDSS2, PDZD2, PEAK1, PEPD, PFDN1, PHACTR1, PHACTR2, PHF21A, PHF21B, PHKB, PHKG1, PHLPP1, PICALM, PICK1, PID1, PIGC, PIGU, PIK3C2G, PIK3CA, PIPOX, PITPNC1, PITPNM3, PITX3, PKD2L1, PKHD1, PKHD1L1, PKNOX1, PLCL1, PLCL2, PLD5, PLEKHB2, PLEKHG5, PLEKHS1, PLGRKT, PLXDC2, PLXNC1, PM20D2, PNLIPRP3, PODXL2, POLA1, POLA2, POLR2J2, POTEG, POU6F1, PPARG, PPFIA3, PPM1H, PPP1R3A, PPP1R9A, PPP2R1A, PPP2R2B, PPP2R2C, PPP2R3C, PPP2R5C, PPP3CB, PPP6R2, PRAMEF6, PRB1, PRDM14, PRDM5, PRDM8, PRELID2, PREPL, PRIMPOL, PRKACB, PRKCB, PRKCE, PRKCG, PRKCQ, PRKD1, PRKG2, PRKN, PRMT7, PRRT4, PRRX1, PRRX2, PRSS51, PRUNE1, PSMG1, PTBP3, PTDSS2, PTH2R, PTK2, PTPN21, PTPN5, PTPRC, PTPRD, PTPRG, PTPRJ, PTPRM, PTPRN2, PTPRQ, PTPRS, PUM1, PUS7, PXK, PYCR2, QRICH1, QTGAL, QTMAN, R3HDM2, RAB18, RAB6A, RABGAP1L, RAD50, RAD51B, RAG1, RALGAPA1, RALYL, RANBP17, RARB, RASAL2, RASGRF2, RASGRP3, RB1CC1, RBBP9, RBFOX1, RBL1, RBM27, RC3H2, RCAN1, RCAN2, RENBP, RERGL, RFX3, RGS22, RGS6, RGSL1, RHBDL3, RHOJ, RHOT1, RHPN2, RIMS1, RIN2, RMDN2, RND3, RNF145, RNF17, RNF4, ROBO2, ROPN1, RORA, ROS1, RPAP1, RPF2, RPH3A, RPS6KA3, RREB1, RSRC1, RSU1, RTN4, RUNDC3B, RUNX1, RYR2, RYR3, SAE1, SAMD12, SAP30BP, SARDH, SATB2, SCAND3, SCAPER, SCARA5, SCART1, SCD5, SCEL, SCN3A, SDHC, SEC14L6, SEMA6D, SENP7, SEPSECS, SERPINB10, SERTAD2, SESTD1, SETD2, SFRP4, SFSWAP, SGCD, SGCZ, SGIP1, SGK1, SGO2, SGPP2, SH2D3A, SH3BP2, SH3GL2, SH3KBP1, SHB, SHD, SHISA6, SHLD1, SI, SIGLEC6, SIPA1L3, SLC10A7, SLC15A4, SLC16A12, SLC16A7, SLC17A3, SLC1A1, SLC22A10, SLC22A14, SLC22A4, SLC25A12, SLC27A6, SLC2A13, SLC30A6, SLC35A4, SLC35E4, SLC35F1, SLC35F3, SLC35F6, SLC37A4, SLC39A10, SLC44A5, SLC47A2, SLC4A10, SLC6A5, SLC7A13, SLC8A1, SLCO1B1, SLCO3A1, SLFN12L, SLITRK5, SLMAP, SMAD7, SMARCA2, SMCO4, SMIM12, SMOC2, SNAP91, SND1, SNTB2, SNTG1, SNX29, SORCS1, SORCS2, SORCS3, SORD, SOX5, SP100, SPAG1, SPAG16, SPAG17, SPATA17, SPATA31H1, SPATA6, SPATS2L, SPDYE2, SPEF2, SPEG, SPINK5, SPMIP11, SPOCK1, SPOCK3, SPRN, SPTBN5, SPTLC1, SPTLC3, SREK1IP1, SRGAP3, SSR2, SSU72, ST14, ST18, ST3GAL6, ST6GALNAC3, ST8SIA1, STAG1, STAG2, STAU1, STK3, STK32A, STK32B, STPG2, STRC, STUM, STX8, STXBP5L, SUCO, SULT1C2, SULT2B1, SUMF1, SVIL, SYK, TACC2, TACR3, TAFA2, TAL1, TANC1, TANGO2, TANGO6, TAOK1, TAPT1, TASOR, TBC1D12, TBC1D15, TBC1D16, TBC1D32, TBC1D5, TBC1D9, TBCD, TBKBP1, TBPL2, TBX18, TBXAS1, TCF12, TDRD1, TECPR2, TENM2, TEX26, TF, TGFA, TGS1, THEM6, THRB, THSD4, THSD7B, TIAM1, TIGIT, TINAG, TLN2, TM9SF4, TMC1, TMCC1, TMCO5A, TMEM117, TMEM132B, TMEM132D, TMEM132E, TMEM164, TMEM184B, TMEM200A, TMEM232, TMEM234, TMEM260, TMEM51, TMEM68, TMPRSS3, TNFRSF9, TNIP1, TNN, TNNC2, TNPO3, TNRC6B, TNS3, TOM1L2, TP53BP1, TPCN2, TPM1, TPX2, TRABD2A, TRAK1, TRANK1, TRDN, TRERF1, TRHDE, TRIM33, TRIM62, TRIP4, TRPC5, TRPC6, TRPM8, TTC23, TTC28, TTC29, TTC3, TTLL4, TXNDC17, TXNDC8, TYRO3, UBE2F, UBE2K, UBE4B, UBR5, UBXN11, UBXN2B, UCK2, UGT2B28, ULK1, ULK4, UMODL1, UNC13C, UNC79, UNC93B1, USH1C, USH2A, USHBP1, USP24, USP33, USP45, USP50, UST, UTP23, UXS1, VAT1L, VCF1, VEGFC, VPS13B, VPS13C, VPS13D, VPS35L, VPS41, VSIG10, VSTM2B, VSTM4, VWC2L, WDFY2, WDFY4, WDR36, WDR41, WDR44, WDR7, WDR70, WFS1, WIPF1, WLS, WNK2, WWOX, XKR4, XPOT, XRN1, XYLB, YIPF6, ZBBX, ZBTB25, ZBTB7C, ZC2HC1B, ZFAT, ZFHX4, ZFP64, ZFPM2, ZFYVE28, ZMAT1, ZNF121, ZNF138, ZNF143, ZNF148, ZNF280D, ZNF3, ZNF341, ZNF385B, ZNF385D, ZNF454, ZNF511, ZNF541, ZNF565, ZNF573, ZNF618, ZNF624, ZNF626, ZNF679, ZNF736, ZNF804A, ZNF816, ZNF816-ZNF321P, ZNF831, ZNG1C, ZRANB3, ZSCAN25, ZSWIM5
Column: 41467_2020_15271_MOESM5_ESM.xlsx-MShef11_standard_mutated_FPKM-ID
Caption: Across all subclones, we detected 5695 de novo SNVs in **4**  Supplementary Data 4

Genes (1173): ABCA12, ABCA13, ABCB1, ABCC4, ABCC9, ABCD2, ABI3BP, ABLIM3, ACER1, ACRV1, ACSL1, ACSM1, ACSS3, ACTG2, ACVR1C, ADAD1, ADAM10, ADAM19, ADAM22, ADAM9, ADAMTS12, ADAMTS16, ADAMTS17, ADAMTS19, ADAMTS2, ADARB2, ADCY8, ADGB, ADGRG2, ADGRL3, ADGRL4, ADGRV1, ADHFE1, ADRA1B, AFF3, AGBL4, AGO3, AGPAT4, AGPS, AGXT2, AHCYL2, AIG1, AK4, AK7, AK9, AKAP6, AKAP9, AKR1D1, ALCAM, ALG14, ALK, AMPD3, AMPH, AMTN, ANGPT1, ANKFN1, ANKRD11, ANKRD17, ANKRD30B, ANKRD33B, ANKRD36, ANKRD44, ANKS1A, ANO3, ANP32A, AOPEP, AP3B2, APBB3, APC2, APLF, APOBEC3B, APOBEC3F, APP, ARB2A, AREL1, ARHGAP15, ARHGAP20, ARHGAP33, ARHGAP42, ARHGEF4, ARPP19, ARRDC3, ARSB, ARSI, ART3, ASAH2B, ASB5, ASB8, ASIC2, ASPH, ASS1, ASTN1, ATAD2, ATAD2B, ATCAY, ATG10, ATG2B, ATM, ATP2B3, ATP6V1B1, ATP6V1E1, ATP8A2, ATRNL1, ATXN3, AUTS2, AXIN1, B3GAT2, B3GLCT, B3GNT2, BANK1, BANP, BARD1, BAZ2B, BCAR3, BCL9L, BCO1, BEND2, BFSP1, BMAL1, BMERB1, BMPR1A, BMPR2, BRD8, BRINP3, BUB3, C10orf90, C12orf42, C18orf63, C1orf52, C2orf15, C9orf85, CA10, CACNA1C, CACNA1F, CACNA1H, CACNA2D1, CACNB2, CADM2, CALCR, CALN1, CAMK1D, CAND2, CAP2, CARM1, CASR, CBFA2T3, CBLB, CCDC102B, CCDC141, CCDC144A, CCDC148, CCDC171, CCDC3, CCDC33, CCDC39, CCDC57, CCDC7, CCDC85A, CCER1, CCNT2, CCSER1, CD38, CDH12, CDH13, CDH18, CDH23, CDH4, CDK5RAP1, CDKL2, CDKL5, CDYL, CELSR1, CENPK, CEP164, CEP170B, CFAP206, CFAP20DC, CFAP44, CFAP47, CFAP54, CFAP92, CFLAR, CGNL1, CHD6, CHMP3, CHN2, CHRM3, CHRNA4, CHRNA7, CLCN5, CLDN4, CLEC9A, CLMN, CLMP, CLSTN2, CMAS, CMKLR2, CNBD1, CNDP1, CNGB3, CNOT6L, CNTN1, CNTN3, CNTN4, CNTN5, CNTNAP2, CNTNAP3, CNTNAP4, CNTNAP5, COL11A1, COL14A1, COL15A1, COL20A1, COL22A1, COL25A1, COL4A2, COL9A1, COPS2, COX7B2, COXFA4L3, CPEB3, CPN2, CPNE2, CPNE8, CPOX, CPQ, CRACDL, CREG1, CREG2, CRIM1, CRIP2, CRIPTO, CRPPA, CSAD, CSGALNACT1, CSMD1, CSMD3, CSTF3, CTIF, CTNNA2, CTNNA3, CTNND2, CTPS2, CTSS, CUX1, CWC25, CWC27, CWH43, CYFIP1, CYP2C19, CYSTM1, CYTH1, DAB1, DAB2IP, DACH1, DACH2, DAP, DAW1, DCAF4, DCC, DCDC1, DCLK2, DCP1A, DDHD1, DDX10, DDX60L, DEFB121, DENND1A, DENND4C, DEUP1, DGCR2, DGKB, DHFR, DHFR2, DHRS3, DIAPH1, DIAPH2, DIP2C, DKK2, DLG2, DLGAP4, DMAC2, DMD, DMRT1, DNAH3, DNAH9, DNAI7, DNAJC10, DNASE1L1, DNER, DNM3, DNPEP, DOCK10, DOCK11, DOCK3, DOCK9, DOK6, DPCD, DPF3, DPP10, DPP6, DPPA2, DPY19L2, DPYD, DRG1, EBF3, EBNA1BP2, EEF1AKMT1, EEFSEC, EFCAB3, EFCAB6, EFHC1, EFS, EGLN1, EGLN3, EHBP1, EIF2B5, EIF2S3, EIF4A2, EIF4G3, ELAPOR2, ELF1, ELF3, ELK3, ELL, ELMO1, EMC8, EMCN, EML2, ENO3, ENSA, ENTREP2, EPB41, EPG5, EPHA5, EPHA6, EPN2, EPS8, ERBIN, ERC1, ERC2, ESPN, ESPNL, ESR1, ESR2, ESRRG, ETNK2, ETV6, EXOC6B, EYA4, EYS, F13A1, F8, FA2H, FAM107B, FAM114A2, FAM135B, FAM13B, FAM151B, FANCM, FARP2, FAT3, FBN2, FBN3, FBXL17, FCGR3A, FCHO2, FCRL3, FGB, FGF12, FGF5, FGF7, FGGY, FHIT, FIP1L1, FKBP3, FLRT2, FLT3, FMNL1, FNDC3B, FOXK1, FOXN3, FOXO1, FOXP1, FRMD4B, FRY, FSIP2, FSTL4, FSTL5, FUT8, FXR2, FYTTD1, FZR1, GABBR2, GABRA3, GABRA6, GABRB2, GABRB3, GABRG3, GADL1, GAL3ST2, GALK2, GALNT16, GALNTL6, GAREM1, GBP7, GDPD1, GFOD1, GFRA1, GIMAP8, GIN1, GIPC2, GJC3, GLE1, GLMN, GLT1D1, GMDS, GML, GMPR, GNG7, GNGT1, GPALPP1, GPAM, GPC5, GPC6, GPHN, GPKOW, GPM6B, GPR156, GPR161, GPR78, GPT2, GRAMD1B, GRAP2, GRIA3, GRIA4, GRID1, GRID2, GRIK1, GRIK2, GRM1, GRM8, GRTP1, GSE1, GSG1L, GSR, GUCY1A2, GXYLT1, H3C8, H4C6, HBG2, HDAC4, HECW2, HEPHL1, HERC1, HERC3, HIPK3, HIVEP2, HIVEP3, HLCS, HMCN1, HOOK3, HP1BP3, HS3ST4, HS6ST3, HSD11B1, HSD17B3, HTR2C, HTR4, HYDIN, ICA1L, IGSF8, IL1RAPL1, IL1RAPL2, IL33R, IMMP2L, INPP4B, INSC, INTS12, IPO5, IQCJ-SCHIP1, IQCK, IRAK2, IRGM, ITGA11, ITGA7, ITGA8, ITGA9, ITGB5, ITPR1, JAK2, JARID2, JUP, KANK1, KANSL1, KANSL1L, KCMF1, KCNH1, KCNH7, KCNH8, KCNIP4, KCNQ5, KCTD8, KDM3B, KDM4C, KHDRBS2, KIAA0513, KIF16B, KIF26B, KIF2A, KIF5C, KIFAP3, KIRREL3, KLHL14, KLHL2, KLHL32, KRT12, KRT14, KRT25, KYNU, LAMA2, LAMA3, LAMA5, LAMC3, LARGE1, LCORL, LCP2, LEMD2, LEMD3, LEO1, LGR6, LINGO2, LIPA, LIPI, LMAN1L, LMBRD1, LMTK3, LOXHD1, LPAR1, LPAR4, LPXN, LRAT, LRFN5, LRMDA, LRP1B, LRRC28, LRRC4C, LRRC7, LRRC72, LRRN2, LRRTM4, LSAMP, LUZP2, LYPD6, MACROD2, MAGEC3, MAGI1, MAGI2, MAL2, MAP1B, MAP3K13, MAP3K14, MAP4K1, MAP4K3, MAP4K4, MAP7D2, MAPK10, MAPKAPK5, MBD5, MBNL1, MBNL2, MBP, MCF2L2, MCMBP, MCTP1, MDFIC, MDGA2, MED12L, MED16, MED27, MEF2A, MEGF11, MEIG1, MEIOB, MEIS2, MEMO1, MEOX2, MEP1B, MET, METTL16, METTL25, MFHAS1, MFN1, MFSD6, MGAT4C, MGLL, MGST1, MICOS10, MICU2, MKI67, MLIP, MLLT10, MLLT3, MMP26, MPPED2, MROH1, MROH7, MRPS22, MSLN, MSR1, MSRB3, MTA3, MTAP, MTHFD2L, MTHFR, MTMR3, MTPAP, MTRR, MUC16, MUC19, MX2, MYCBP2, MYD88, MYH11, MYH15, MYO15B, MYO18B, MYO1B, MYO6, MYOF, MYT1L, NAALADL2, NAGPA, NALF1, NAV1, NAXD, NAXE, NBAS, NBEA, NCAM2, NCMAP, NCOA3, NDUFAF6, NEDD9, NEGR1, NEK10, NEK11, NELL1, NEU2, NFE2L2, NGFR, NKAIN2, NKAIN4, NLRP11, NLRP13, NLRP4, NLRP8, NLRP9, NOB1, NOC4L, NOL10, NOL4, NOS1AP, NOX4, NPAS2, NPAS3, NPC1, NPFFR2, NR1I2, NREP, NRG1, NRP2, NRXN1, NRXN3, NSMCE2, NSUN6, NTM, NTRK2, NUB1, NUBPL, NUMB, NUP205, NUP98, NXF1, NXPH2, NYAP2, ODF2L, OPA3, OR2L13, OR4C3, OR9Q1, OSBPL8, OTOG, P4HA3, PAAF1, PAH, PAK5, PALM2AKAP2, PAM, PAPPA, PAPSS2, PARD3, PARD6G, PARG, PARP1, PARVA, PATJ, PAX2, PAX9, PAXIP1, PCBD2, PCBP3, PCDH11X, PCDH11Y, PCDH15, PCDH9, PCDHB5, PCDHGA1, PCNX2, PCOLCE2, PCSK2, PCSK5, PDCL, PDE1A, PDE4B, PDE7B, PDGFD, PDK3, PDSS2, PDZD2, PEAK1, PEPD, PHACTR1, PHACTR2, PHF21A, PHF21B, PHKB, PHKG1, PHLPP1, PICALM, PICK1, PID1, PIGC, PIGU, PIK3C2G, PIK3CA, PIPOX, PITPNC1, PITPNM3, PKD1L3, PKD2L1, PKHD1, PKHD1L1, PLCL1, PLCL2, PLD5, PLEKHB2, PLEKHG5, PLEKHS1, PLGRKT, PLXDC2, PLXNC1, PM20D2, PNLIPRP3, PODXL2, POLA1, POLA2, POLR2J3, POTEM, POU6F1, PPARG, PPFIA3, PPM1H, PPP1R3A, PPP1R9A, PPP2R1A, PPP2R2C, PPP2R3C, PPP2R5C, PPP3CB, PPP6R2, PRAMEF6, PRB1, PRDM14, PRDM5, PRELID2, PREPL, PREX2, PRIMPOL, PRKACB, PRKCB, PRKCE, PRKCG, PRKCQ, PRKD1, PRKG2, PRKN, PRMT7, PRRT4, PRRX1, PRRX2, PRUNE1, PTBP3, PTDSS2, PTH2R, PTK2, PTPN21, PTPN5, PTPRC, PTPRD, PTPRG, PTPRJ, PTPRM, PTPRN2, PTPRQ, PTPRS, PUM1, PUS7, PXK, QRICH1, QTGAL, QTMAN, R3HDM2, RAB18, RAB6A, RABGAP1L, RAD50, RAD51B, RAG1, RALGAPA1, RALYL, RANBP17, RARB, RASAL2, RASGRF2, RASGRP3, RB1CC1, RBBP9, RBFOX1, RBL1, RBM27, RC3H2, RCAN1, RCAN2, RDM1, RENBP, RERGL, RFX3, RGS22, RGS6, RGSL1, RHBDL3, RHOJ, RHOT1, RHPN2, RIMS1, RIN2, RMDN2, RND3, RNF145, RNF17, RNF4, ROBO2, ROPN1, RORA, ROS1, RPAP1, RPF2, RPH3A, RPS6KA3, RREB1, RSRC1, RSU1, RTN4, RUNDC3B, RUNX1, RYR2, RYR3, SAE1, SAMD12, SAP30BP, SARDH, SATB2, SCAND3, SCAPER, SCARA5, SCD5, SCEL, SCN3A, SDHC, SEMA3B, SEMA6D, SENP7, SEPSECS, SERPINB10, SERTAD2, SESTD1, SETD2, SFRP4, SFSWAP, SGCD, SGCZ, SGIP1, SGK1, SGO2, SGPP2, SH2D3A, SH3BP2, SH3GL2, SH3KBP1, SHD, SHISA6, SHLD1, SI, SIGLEC6, SIPA1L3, SLC10A7, SLC15A4, SLC16A12, SLC16A7, SLC17A3, SLC1A1, SLC22A10, SLC22A14, SLC22A4, SLC25A12, SLC27A6, SLC2A13, SLC30A6, SLC35F1, SLC35F3, SLC35F6, SLC37A4, SLC39A10, SLC44A5, SLC47A2, SLC4A10, SLC6A5, SLC7A13, SLC8A1, SLCO3A1, SLFN12L, SLITRK5, SLMAP, SMAD7, SMARCA2, SMCO4, SMIM12, SMOC2, SNAP91, SND1, SNTB2, SNTG1, SNX29, SORCS1, SORCS2, SORCS3, SORD, SOX5, SP100, SPAG1, SPAG16, SPAG17, SPATA17, SPATA31H1, SPATA6, SPATS2L, SPEF2, SPINK5, SPOCK1, SPOCK3, SPRN, SPTBN5, SPTLC1, SPTLC3, SREK1IP1, SRGAP3, SSR2, SSU72, ST14, ST18, ST3GAL6, ST6GALNAC3, ST8SIA1, STAG1, STAG2, STAU1, STK3, STK32A, STK32B, STPG2, STRC, STUM, STX8, STXBP5L, SUCO, SULT1C2, SULT2B1, SUMF1, SVIL, SYK, SYN2, TACC2, TACR3, TAFA2, TAL1, TANC1, TANGO2, TANGO6, TAOK1, TAPT1, TASOR, TBC1D12, TBC1D15, TBC1D16, TBC1D32, TBC1D5, TBC1D9, TBCD, TBKBP1, TBPL2, TBX18, TBXAS1, TCF12, TDRD1, TECPR2, TENM2, TEX26, TF, TGFA, TGS1, THEM6, THRB, THSD4, THSD7B, TIAM1, TIGIT, TINAG, TLN2, TM9SF4, TMC1, TMCC1, TMCO5A, TMEM117, TMEM132B, TMEM132D, TMEM132E, TMEM164, TMEM184B, TMEM200A, TMEM232, TMEM234, TMEM260, TMEM51, TMEM68, TMPRSS3, TNFRSF9, TNIP1, TNN, TNNC2, TNPO3, TNRC6B, TNS3, TOM1L2, TP53BP1, TPCN2, TPM1, TPX2, TRABD2A, TRAK1, TRANK1, TRDN, TRERF1, TRHDE, TRIM33, TRIM62, TRIP4, TRPC5, TRPC6, TRPM8, TTC23, TTC28, TTC29, TTLL4, TUBGCP5, TXNDC17, TXNDC8, TYRO3, UBE2F, UBE2K, UBE4B, UBR5, UBXN11, UBXN2B, UCK2, UGT2B28, ULK1, ULK4, UNC13C, UNC79, UNC93B1, USH1C, USH2A, USHBP1, USP24, USP33, USP45, USP50, UST, UTP23, UXS1, VAT1L, VCF1, VEGFC, VPS13B, VPS13C, VPS13D, VPS35L, VPS41, VSIG10, VSTM2B, VSTM4, WDFY2, WDFY4, WDR36, WDR41, WDR44, WDR7, WDR70, WFS1, WNK2, WWOX, XKR4, XPOT, XRN1, XYLB, YIPF6, ZAN, ZBBX, ZBTB25, ZBTB7C, ZC2HC1B, ZFAT, ZFHX4, ZFP64, ZFYVE28, ZIM2, ZMAT1, ZNF121, ZNF138, ZNF143, ZNF148, ZNF280D, ZNF3, ZNF341, ZNF385B, ZNF385D, ZNF454, ZNF511, ZNF541, ZNF565, ZNF573, ZNF618, ZNF624, ZNF626, ZNF679, ZNF736, ZNF804A, ZNF816, ZNF831, ZRANB3, ZSCAN25, ZSWIM5
Column: 41467_2020_15271_MOESM5_ESM.xlsx-MShef11_standard_FPKM_and_mutat-Gene
Caption: Across all subclones, we detected 5695 de novo SNVs in **4**  Supplementary Data 4

Genes (1274): AADAC, AATF, ABAT, ABCA12, ABCA13, ABCC11, ABCC6, ABHD12B, ABHD3, ABLIM3, ABR, ABTB2, ACACB, ACAT2, ACOT7, ACOX1, ACP6, ACSM2B, ACTN2, ADAM12, ADAM19, ADAM22, ADAM28, ADAM29, ADAMTS14, ADAMTSL1, ADARB1, ADCYAP1R1, ADGB, ADGRB1, ADGRB3, ADGRF5, ADGRG7, ADGRL2, ADGRL3, ADH7, ADIPOR1, ADK, ADRA1A, AFF3, AGAP1, AGBL1, AGBL4, AGMO, AHNAK, AHNAK2, AIDA, AIG1, AK5, AK8, AK9, AKAP6, AKAP9, AKT1, ALCAM, ANAPC5, ANK1, ANKAR, ANKRD26, ANKRD30B, ANKS1B, ANKUB1, ANLN, ANO10, ANO6, ANO7, AP3S2, AP4B1, APBA2, APOO, AREG, ARF4, ARHGAP25, ARHGAP42, ARHGAP8, ARHGEF38, ARHGEF9, ARL9, ARMC8, ARMC9, ARMH4, ARPIN-AP3S2, ARSG, ART1, ASCC1, ASCC2, ASH1L, ASPH, ASTN2, ASXL2, ASXL3, ATAT1, ATF3, ATF7IP2, ATG7, ATOX1, ATP2B3, ATP2C1, ATPAF2, ATXN1, ATXN2, ATXN7L1, AUTS2, AVL9, BANK1, BARD1, BARHL1, BATF, BBS9, BBX, BCAS1, BCAT1, BCOR, BDH2, BET1L, BICD1, BMAL2, BNC2, BRMS1L, BRWD3, BTN3A3, BTRC, C10orf88, C12orf42, C12orf56, C1D, C1QTNF3, C1orf105, C1orf141, C20orf96, C4orf50, C6orf132, C7, C8orf34, C9, C9orf43, CA5A, CA8, CABIN1, CACNA1B, CACNA1C, CACNA1D, CACNA1E, CACNA2D1, CACNA2D3, CACNB2, CACNB4, CAD, CADM2, CALCB, CALHM6, CAMK1D, CAMTA1, CAPN5, CARMIL1, CARS1, CASP5, CAST, CATSPERB, CBLB, CCBE1, CCDC102B, CCDC122, CCDC134, CCDC141, CCDC146, CCDC150, CCDC152, CCDC158, CCDC171, CCDC175, CCDC198, CCDC63, CCDC7, CCDC73, CCDC77, CCDC81, CCDC88C, CCDC91, CCDC97, CCL22, CCND2, CCR6, CCSER2, CD300A, CD36, CD5L, CD8B, CDC42BPA, CDH12, CDH13, CDH18, CDH4, CDH6, CDHR3, CDK14, CDKAL1, CDKL1, CDKL3, CDYL, CELF2, CENPF, CEP112, CEP15, CEP85L, CERS3, CES2, CFAP54, CFAP92, CFDP1, CGB1, CGB5, CGN, CHCHD6, CHD5, CHL1, CHMP3, CHODL, CHRM3, CHRNA7, CHST5, CIB4, CIT, CKAP4, CLCA4, CLCNKB, CLIC4, CLIP1, CLK2, CLVS2, CLXN, CMYA5, CNBD1, CNIH3, CNKSR2, CNR2, CNTN1, CNTN4, CNTN5, CNTNAP2, CNTNAP3B, CNTNAP4, CNTNAP5, COL21A1, COL22A1, COL24A1, COL27A1, COL4A1, COLGALT2, COLQ, COX10, COX7A2, COX7B2, CPAMD8, CPB1, CPE, CPEB4, CPLANE1, CPNE4, CPQ, CPSF2, CPVL, CR1L, CRADD, CREB5, CRISP1, CROT, CSF1R, CSMD1, CSMD2, CSMD3, CSNK2A1, CSRNP3, CTBP2, CTDSP2, CTIF, CTNNA1, CTNNA2, CTNNA3, CTNND2, CTSH, CUBN, CUZD1, CWC27, CYLD, CYP4A11, CYP4X1, CYP7B1, CYTH3, DAPK1, DBNL, DCBLD1, DCC, DCDC1, DCHS2, DCK, DCLK2, DCLRE1B, DCST1, DDI1, DENND1A, DENND1B, DENND2A, DGKA, DGKB, DIRAS2, DIXDC1, DKK2, DLG1, DLG2, DLGAP1, DMAC1, DMBT1, DMD, DMGDH, DMXL1, DMXL2, DNAH12, DNAH2, DNAH3, DNAH8, DNAJB4, DNAJC6, DNM3, DNMT3A, DOCK10, DOCK2, DOCK4, DOCK5, DOCK7, DOCK8, DOK6, DPP10, DPP6, DPPA2, DPY30, DPYD, DPYS, DPYSL3, DRD3, DSE, DUSP12, DYDC1, DYDC2, DYM, DYNC1I1, DYNC2H1, DYRK3, EEA1, EEIG2, EEPD1, EGFL6, EHMT1, EIF2D, EIPR1, ELAPOR1, ELF1, ELMO2, ELMOD2, ELP3, EMCN, EML5, EMSY, ENTPD1, ENTPD6, EP400, EPB41, EPHA3, EPHA6, EPHB2, EPHX4, ERBB4, ERBIN, ERC2, ERG, ESR2, ESRRG, ESYT2, ETFDH, EXO1, EXOC4, EXOSC10, EXPH5, EYS, F13A1, FAF1, FAM120B, FAM135B, FAM13A, FAM151B, FAM168B, FAM216A, FAM219A, FAM227B, FAM24B, FAM3A, FAM9B, FANCA, FAR2, FAT1, FAT3, FAT4, FBH1, FBN1, FBN2, FBXL17, FBXO17, FBXO2, FBXO25, FBXO3, FBXO7, FBXW11, FCGBP, FER, FER1L6, FERMT1, FEZ1, FFAR2, FGF12, FGF14, FGF7, FGGY, FHAD1, FHIP2A, FHIT, FIP1L1, FLRT2, FLRT3, FLT1, FLYWCH2, FMN2, FNBP1, FNDC3B, FNIP2, FOXN2, FOXP2, FPGT-TNNI3K, FRAS1, FREM2, FRMD3, FRMD5, FRMD8, FRMPD4, FSCN3, FSTL5, FUT8, FXYD6, GABBR1, GABRB2, GABRG3, GALK2, GALNT13, GALNT14, GALNTL6, GAS2, GATB, GCH1, GCNT3, GDA, GFRA1, GHR, GIGYF2, GIMAP5, GIPC2, GJB7, GLRX, GMFG, GNAQ, GNG7, GON4L, GOPC, GPATCH2, GPC5, GPC6, GPD2, GPM6A, GPR139, GPR149, GPR156, GPR158, GPR176, GPR27, GPR63, GPR87, GRAMD1C, GRID2, GRIK1, GRIK2, GRIK3, GRIK4, GRIK5, GRIN3A, GRM1, GRM7, GRM8, GRXCR1, GTF2F2, GTF2H1, GUCY1A1, GUCY1A2, GULP1, HACD2, HADH, HCN1, HDAC4, HDAC9, HECTD1, HEG1, HERC3, HERC4, HFM1, HHIPL2, HHLA2, HIVEP1, HMG20A, HMX1, HOPX, HPSE2, HRH1, HS1BP3, HS3ST5, HS6ST3, HSD17B12, HSPA5, HSPH1, HTR4, HTRA3, HYDIN, IGF2R, IGSF11, IGSF21, IKZF3, IKZF4, IL16, IL1RAPL1, INHBC, INO80, INPP5D, INTS6, IQCH, IQCJ, IQCJ-SCHIP1, IQSEC3, IRF2BP2, ITFG1, ITGAX, ITGBL1, ITPR1, ITPRID2, IYD, JAK1, JARID2, KANK4, KANSL1, KAT6B, KCNAB1, KCNB2, KCND2, KCNH1, KCNH7, KCNIP1, KCNIP4, KCNJ1, KCNMB2, KCNQ5, KGD4, KHDRBS2, KIAA0040, KIAA0825, KIAA1217, KIAA1671, KIF16B, KIF18A, KIF1C, KIF21A, KIF26B, KIF27, KIFAP3, KIRREL3, KLF13, KLHL1, KLHL13, KLHL18, KLHL2, KLHL3, KMT5A, KPNA3, KRABD5, KRTAP12-3, KRTAP4-1, KRTAP4-2, KSR2, KYNU, L3MBTL4, LAG3, LAMA2, LARGE1, LCE2B, LCT, LDAH, LDB2, LEKR1, LHFPL3, LHFPL6, LHX8, LIN28B, LIN54, LINGO2, LIPC, LIPI, LONP2, LPP, LRAT, LRGUK, LRMDA, LRP1B, LRRC3B, LRRC49, LRRC4B, LRRC53, LRRC7, LRRC9, LRRIQ3, LRRK1, LRRTM3, LRRTM4, LRSAM1, LSAMP, LSG1, LSM14A, LSP1, LTBP1, LTF, LUZP2, LVRN, LYPD6, LYRM9, M1AP, MACROD2, MACROH2A2, MADD, MAGEB3, MAJIN, MALRD1, MALT1, MAML3, MAN1A2, MAP2K2, MAP3K13, MAP7D3, MAPK10, MAPK6, MAPKAP1, MAPRE2, MARK1, MARK2, MARK3, MAST2, MB21D2, MBD4, MCOLN2, MCPH1, MCTP1, MDH1B, MECOM, MED12L, MED27, MEGF10, MEGF11, MEMO1, MEP1A, MERTK, METTL6, MFAP5, MFSD1, MICU2, MINDY2, MINDY3, MIPOL1, MKLN1, MLF1, MLIP, MMD, MMD2, MMEL1, MMP20, MMP26, MOB1B, MOG, MOK, MON1A, MORN1, MOSPD1, MPND, MRPS28, MTA1, MTMR3, MTMR8, MTUS2, MUC20, MUC6, MUSK, MX2, MYEOV, MYH13, MYH14, MYO16, MYO1D, MYO3A, MYO3B, MYO7B, MYO9A, MYOM1, N4BP2, NAALADL2, NAF1, NALCN, NALF1, NAV2, NBAS, NBEA, NBPF15, NBR1, NCAM1, NCAM2, NCKAP5, NCOA4, NCOR1, NCOR2, NCS1, NDNF, NDST3, NDUFA12, NDUFAF6, NECAP1, NEGR1, NEK11, NEURL1, NEURL1B, NFASC, NFIA, NID2, NKAIN2, NKAIN3, NLGN1, NLRC5, NLRP12, NMBR, NMD3, NMNAT3, NOL12, NOL4, NOLC1, NOS1, NOS2, NPAS3, NPEPPS, NPLOC4, NPR3, NPSR1, NPTXR, NR1I2, NR2E3, NR5A2, NR6A1, NRG1, NRG2, NRG3, NRXN1, NRXN2, NRXN3, NSA2, NSG1, NTM, NTN4, NTNG1, NTRK2, NUBPL, NUCB2, NUDT19, NUDT7, NUDT9, NUGGC, NUP210L, NXF3, NXPH1, OCA2, OIT3, OPCML, OPRM1, OPTN, OR2L13, OR2M7, OR4F17, OR8S1, OSBP2, OTUD3, OTUD7A, OVCH1, OXR1, OXSR1, P4HA3, PACRG, PAGE2B, PAK3, PAK5, PALLD, PALM2AKAP2, PANX1, PARP1, PAX2, PAX3, PBX3, PCDH15, PCDH9, PCLO, PCM1, PCSK2, PCSK5, PCSK6, PDE11A, PDE1C, PDE4D, PDE4DIP, PDE6C, PDE8A, PDGFD, PDILT, PDLIM5, PDSS1, PDZD2, PDZRN4, PEAK1, PEBP4, PFKFB1, PHACTR1, PHACTR3, PHF20L1, PHF21B, PHF3, PHKA1, PHKB, PI4K2A, PIBF1, PID1, PIGC, PIK3CB, PIK3R2, PIK3R3, PIK3R5, PIK3R6, PIP5K1B, PITPNC1, PKNOX2, PKP4, PLCB1, PLCL1, PLD5, PLEKHH2, PLOD2, PLPP4, PLPPR5, PLTP, PLXDC2, PNPLA1, POLR1A, POU6F2, PPARD, PPEF1, PPFIA2, PPHLN1, PPM1E, PPP1CB, PPP1R12C, PPP2R2B, PPP3CC, PPP3R1, PPT2, PRCP, PRDM16, PRKCB, PRKCE, PRKCZ, PRKD1, PRKDC, PRKG1, PRKN, PRKRIP1, PRMT3, PRMT7, PRR33, PRR5-ARHGAP8, PRTG, PRY2, PSD2, PSG6, PSMA1, PSMA6, PSMA8, PTER, PTGER3, PTGFR, PTH2R, PTPRD, PTPRM, PTPRN2, PTPRT, PUM3, PUS10, PUS7, PWWP2B, PXDNL, PYGL, PYHIN1, RAB11FIP4, RAB27A, RAB2A, RAB3IP, RAI14, RALGPS1, RALYL, RANBP17, RAP1GDS1, RAPGEF2, RAPGEF4, RASGRP1, RBAK, RBBP8, RBFOX1, RBFOX2, RBFOX3, RBM6, RBMS3, RCOR1, REDIC1, RELN, RELT, REPS2, RERE, RESF1, RETREG1, REV3L, RFX2, RFX7, RGS6, RGS7, RHOBTB3, RIBC2, RIN3, RMDN2, RNF123, RNF144A, RNF20, RNFT2, RNLS, ROBO2, ROR2, RORA, ROS1, RPGR, RPL34, RPTOR, RSPO2, RSPO3, RSRC1, RUNDC1, RUNDC3B, RUNX1, RXFP1, RYR2, SAMD3, SAMD4A, SAMSN1, SCD5, SCLT1, SCN10A, SDCBP, SDCCAG8, SDK1, SEMA3E, SEMA5A, SEMA6D, SERGEF, SETBP1, SETD3, SGCD, SGCG, SGCZ, SGIP1, SGK1, SH2D3C, SH3BGR, SH3BGRL, SH3GL1, SH3GL2, SH3KBP1, SH3RF3, SH3TC2, SHISA6, SHISAL2A, SHISAL2B, SHLD1, SHOX, SI, SIK2, SKA2, SKAP1, SKAP2, SLC16A10, SLC16A6, SLC19A3, SLC1A2, SLC22A10, SLC22A5, SLC22A9, SLC23A2, SLC24A3, SLC24A5, SLC25A21, SLC25A26, SLC25A47, SLC26A5, SLC30A10, SLC30A4, SLC30A4-AS1, SLC35F3, SLC39A9, SLC41A1, SLC4A10, SLC5A1, SLC5A8, SLC6A11, SLC6A2, SLC9A9, SLC9B2, SLCO1B3, SLCO1C1, SLCO4A1, SLIT2, SLIT3, SMAD9, SMARCC1, SMG1, SMIM8, SMTNL2, SNAP91, SND1, SNRK, SNRNP27, SNTG1, SNUPN, SNX13, SOBP, SOCS5, SOD2, SORCS2, SORCS3, SORL1, SOX13, SOX5, SOX6, SPAG1, SPAG16, SPATA6, SPEF2, SPHKAP, SPMIP7, SPOCK1, SPOCK3, SPON2, SRPK2, SSH2, ST18, ST6GALNAC3, ST7, ST8SIA1, STARD3NL, STAU2, STIL, STIM1, STK3, STK32A, STK32B, STON1, STON1-GTF2A1L, STOX2, STPG3, STXBP5L, SUCLA2, SUGCT, SUSD3, SVEP1, SYN3, SYNC, SYNE1, SYNPO, SYNPR, SYT1, SYT10, SYT14, TAF3, TAFA2, TAOK1, TASP1, TBC1D16, TBCCD1, TBCE, TBL1X, TBX10, TCERG1L, TCIM, TEAD1, TECRL, TEKT1, TENM1, TENM2, TESC, TESK2, TET1, TFEC, TGS1, THADA, THAP10, THBS4, THSD4, THSD7A, THSD7B, TIAM1, TIAM2, TIMM23B, TLK1, TM2D1, TM2D3, TM4SF20, TM4SF5, TMC5, TMEFF2, TMEM117, TMEM131L, TMEM163, TMEM182, TMEM212, TMEM232, TMEM260, TMEM40, TMEM45A, TMEM9, TMPRSS3, TMPRSS9, TMX3, TNFAIP6, TNFRSF11A, TNIK, TP63, TPCN2, TPD52, TPD52L1, TPH2, TPRG1, TPST1, TPTE2, TPX2, TRAF3IP2, TRHDE, TRIM29, TRIM39, TRIM39-RPP21, TRIM4, TRIM49, TRIM66, TRIM9, TRIO, TRIOBP, TRIP4, TRMT11, TRPC6, TRPC7, TRPM1, TRPM3, TRPM6, TSC22D1, TSHZ2, TSNARE1, TSPAN15, TSPAN8, TSPEAR, TTC24, TTN, TUSC3, UBE2K, UBE2V2, UBE2W, UBE3A, UBR1, UBR7, UNC13B, UNC13C, UNC5C, UNC5D, UNKL, UPK3B, UQCRC2, USH2A, USP1, USP15, USP4, UTRN, UVRAG, VAC14, VAPB, VAT1L, VAX2, VEPH1, VIL1, VPS53, VTI1A, WARS1, WDR20, WDR25, WDR41, WDR45B, WDR89, WEE1, WNK2, WNK3, WNT3A, WRAP73, WWP2, XIAP, XKR6, XKR9, XPNPEP3, XRCC2, ZBBX, ZBTB11, ZBTB20, ZBTB41, ZC3HAV1, ZCCHC7, ZCWPW2, ZDHHC16, ZEB1, ZFYVE9, ZGRF1, ZMAT4, ZNF117, ZNF239, ZNF268, ZNF319, ZNF33B, ZNF350, ZNF385B, ZNF385D, ZNF396, ZNF492, ZNF544, ZNF568, ZNF577, ZNF587, ZNF600, ZNF676, ZNF682, ZNF704, ZNF729, ZNF766, ZNF793, ZNF804B, ZNF90, ZNF91, ZNF98, ZNRF3, ZRANB3, ZSCAN2, ZSWIM7
Column: 41467_2020_15271_MOESM5_ESM.xlsx-MShef11_Y27632_mutated_FPKM-Probe
Caption: Across all subclones, we detected 5695 de novo SNVs in **4**  Supplementary Data 4

Paper: PMC7089967 (part 5 of 6)
